Paper: PMC10246837
Source: Rummagene, which extracts columns of genes from supplementary tables. Genes are given as human symbols even where the study used another organism, and not in the table's order.

Column: pcbi.1011122.s001.pdf-3-Gene
Caption: progression were identified. Detailed information for these genes is shown in Table B in **S1 Appendix**  Fig A.Three-dimensional view of the model for TCGA-LUAD. The video is shown in the S2 Appendix. Fig B. Three-dimensional view of the model for validation cohort 1. Fig C. Three-dimensional view of the model for validation cohort 2. Fig D. Pseudotime value showed significant difference in distinct pathological stages for 3 different branches of three cohorts: Normal to PI (A, D, G), Normal to TRU (B, E, H), Normal to PP (C, F, I). (A-C) Three branches for TCGA-LUAD. (D-F) Three branches for validation cohort 1. (G-I) Three branches for validation cohort 2. Fig E. (A) Association between trajectory score and the number of mutated genes. (B) The relationship between the number of subclones and the progression of LUAD. The number of subclones significantly increased with the progression of LUAD. (C) The sample number included in different subclone number group. This result showed that 3 subclones may more common in LUAD patients. Fig F. The proportion of clone and subclone for genes in normal-PI branch. Fig G. The proportion of clone and subclone for genes in normal-TRU branch. Fig H. The proportion of clone and subclone for genes in normal-PP branch. Fig I. A cartoon illustrating the reversed graph embedding method. Table A. Information of the four datasets used in this study. Table B. 314 progression-related genes selected by using MRMR and IFS method. Table C. SNP loci associated with inferred trajectory based on GWAS analysis. Table D. All available targetable genes and target drugs according to NLMT and MATCH. Table E. Soft agar colony formation in several human LUAD cell lines. The colony number of human BUB1B siRNA SMRTpool (siBUB1B) were shown as relative values normalized to controls (siNC).(PDF)  Click here for additional data file
Genes (18): DAB1 PCDH9 NDST4 DSCAM SYNE1 MSRA SPSB4 NPAS3 TTC39B CSRNP3 PARVA GRIA1 HDX ADAM12 FHIT TNKS2 HIBADH PSD3

Column: pcbi.1011122.s001.pdf-4-Unnamed_0
Genes (13): STK11 EGFR AKT1 PTEN MET ERBB2 NF1 FGFR3 BRAF KRAS KIT NRAS PIK3CA
